Paper: PMC12250073
Source: Rummagene, which extracts columns of genes from supplementary tables. Genes are given as human symbols even where the study used another organism, and not in the table's order.

Column: ijms-26-06484.nxml-Table_3-Group_A_Genes
Genes (17): MTHFR, NOS2, OPRL1, GSTP1, FADS1, CYP2D6, PPARG, SCN9A, SIRT1, PON1, CAT, SOD2, GSTT1, NAT2, CCKBR, NOS3, GSTM1

Column: ijms-26-06484.nxml-Table_4-Group_B_Genes
Genes (28): TRPV6, TRPC4, TRPV3, TRPV2, TRPC6, TRPV4, TRPM6, TRPC3, TRPC7, PKD2L2, TRPM2, TRPM7, TRPM3, TRPV1, TRPM4, MCOLN3, TRPM8, MCOLN1, TRPC5, PKD2L1, TRPM1, PKD1, TRPV5, TRPC1, TRPM5, MCOLN2, TRPA1, PKD2

Column: ijms-26-06484.nxml-Table_5-Group_D_Genes
Genes (16): TSPAN9, GIGYF2, STK32B, GNA12, RIMS2, DOCK2, BCAS3, GRIN2A, DAB1, WWOX, ANKRD6, ECHDC2, LRIG2, SLC25A38, ARHGAP22, TNIK

Column: ijms-26-06484.nxml-Table_9-Gene
Genes (5): SLC6A1, SLC39A10, SLC38A6, SLC22A25, SLC9B1
